Gene lists read by software from the paper's tables and supplementary files (Rummagene). Names were converted to human gene symbols, whatever the organism studied; row order is not kept.

Genes (1413): FBXO16 CWH43 PDLIM5 CNTNAP3 MICA ANAPC1 STEAP1B IL16 EFNA5 PTGER4 GPR141 SPATS1 SETMAR CHRNA1 RUNX1 SPATA31D1 CBLB DPP8 SPRED2 CLRN3 SLC71A2 PRR16 HSF2 OSR1 DACT1 PLXNA4 P2RX4 AMY2A FEZF2 IQGAP2 TRIM73 LPIN1 DMRT2 BMP3 ZFHX3 UBLCP1 RNF144A USP24 KCNAB2 UBE2E2 PTPRU GDNF GNG2 BLID ID2 TMEM255B SLCO3A1 SCG3 TRAK2 SGPP2 CCDC3 BLTP3B WASF3 RAB38 C8orf48 ADAM23 THBS4 GPR149 CADPS ELAVL2 WSCD1 ANK3 KIF20B TGFB2 PRDX1 ETS1 CRHR1 ITGA3 ADRA2A GADL1 CLIP2 B3GALT2 NUDT7 HHIPL2 ZPLD1 DIPK2A ADAMTS9 SOX2 SLC25A46 LRTM2 DCP1A SOX5 CDH11 TMEM260 GAPT NR5A2 RBM27 GRIP1 SORL1 VILL AIPL1 PROKR1 KIF2A SP140L COL6A6 ZC3H13 NMNAT3 SPMIP9 PDZRN4 ERO1B CCZ1B PDGFD ZDHHC2 VWC2 NPAS2 AOAH GFRA3 TRIB2 FOXC1 TFAP2B CCDC68 BHLHE22 PYDC2 RNF220 ATOH1 PARP8 TBC1D28 SNTG2 STARD4 RPIA TLE1 ERMP1 SATB1 NAPG CNTN3 SH3RF3 FAT1 LRRTM1 UBE2E1 BOC TFPI NRSN1 NUAK1 CLCN1 SRGAP1 GNAT3 FBXL7 SPTLC2 ALPK2 CDK11B SALL3 MTBP KHDRBS3 ART1 ESR2 HSD3B1 RASGRF1 ZFAT DKK2 FKTN PPM1H SDCCAG8 TLR4 IRAK1BP1 KIF18A NDFIP2 ANXA8L1 FAM180A INHBA OSTF1 AP1B1 SLC27A6 ACVR2A ZBED4 LGALS9B KCTD1 FFAR2 ATR ATXN10 TMEM71 AARD SULF1 DLEU7 POLR2G GOLGA8Q QKI AGAP1 RHCE SCRG1 DAOA OXCT1 NRG3 TBC1D3B PCSK6 ACTRT2 TSHZ2 DNAH11 PXYLP1 PACSIN1 RABGAP1L SCARB1 SHISA2 UTP20 BACE2 TMEM207 SSTR4 EDNRB DYNLRB2 NOVA1 FAM185A LZTS1 MELK ERVV-2 MUC6 CELF2 RBM19 MTRR PTGFR CCR4 FTCDNL1 INSYN2B CLDN5 GOLGA8M GAS2L2 THUMPD2 SPATA31A3 PCCB LRFN5 CTAGE6 KLHL1 SIPA1L1 ZNF804B POFUT3 NME7 EXOSC6 CPNE8 ZNF57 MCPH1 CHL1 ADGRA3 ZBTB20 SHE CAMTA1 BMP5 SYF2 ALDH1A1 HAPSTR1 PACRGL RAB35 ARL17B AFAP1 ARHGAP15 USP44 APBA2 ZNF286A SPCS3 STAC SPDYE1 CLEC18B NUTM2D GPC6 LMX1A GHITM KIFC3 SVIL DTWD2 NEDD9 PRDM1 ETV3 ROBO1 CLIC6 EGR3 ARRDC4 ZBTB7C SETBP1 UXS1 ZMAT4 PPIAL4D UBE2U ACAN CACNA2D3 PLGLB1 PHACTR1 ISM1 PPFIA4 DPY19L1 LRRC4C BRME1 TRIM71 SMC5 TET2 NT5C1B RND3 SLC35F1 HPR QTMAN MSANTD4 BEND5 PRR20A C6orf118 HS6ST3 NPS SEMA6A DHX29 CILP2 NREP KDM1B PLPP7 DOK5 PNOC HAUS4 SLF2 DEFB113 FLRT3 SPP2 DDX11 CDK20 TYRP1 RNF17 SEMA3A AKR1C3 PLXDC2 FBRSL1 TESMIN NAPEPLD DRD2 SAXO1 SLC39A10 MRPS33 TBC1D32 PAQR5 CD163L1 SRGAP2 NPIPA8 OPCML SPC25 ASCC3 TECTA KCNMB1 INSRR MAST4 CD47 CEMIP2 GSE1 MYOM1 CEBPB RRS1 CDH18 CCDC81 MEOX2 PDPN SVOPL GTF2A1L NFAT5 KDR LRATD1 DDI1 CRPPA SPIDR CD28 NCKAP5 PAX6 ALK RUMY2 ACSL1 SMPDL3A IRX5 KIT TMEFF2 PTPRO MCTP2 SUCLG1 IPCEF1 DBH CDH5 CLXN MGST3 BIRC3 CAMK1G ADAMTS3 TLX3 SLC44A3 NSUN5 SPATA31A6 COPRS ITGBL1 DAB2 ANO3 IRS2 ABTB3 SCARA5 C1QL3 TRIM37 NPIPB11 DNAAF9 THSD7B TNFSF9 RPS15A STAT4 SLFN12L KRAS VSX2 BCHE PEMT DNAJC19 OR52B4 NOC4L TMEM132C CHRNA7 SFTPA1 GALNT7 WDR93 OAZ2 MAP3K9 POLR2J2 TERB2 ARSB ZMAT3 ATP6V1F PELI2 PRKN TTC28 CFAP44 DDX19A SLC28A3 GAPVD1 LTBP1 ARHGAP42 TET1 IQCJ MPDZ ABCB11 HIPK3 MITF ARGLU1 STEAP1 DYNC1I1 GUCY1A2 ENOPH1 PTP4A3 CRACD RAPGEF2 GPR158 CTSK NBPF6 ADI1 RASSF3 CD320 DMRTA2 CHGA SNX7 DNAH5 DISP1 ARPP21 TSKU HECTD1 HNRNPH1 ITPRID1 QRICH2 CNTNAP2 RALGAPA2 PILRB GFI1 CD300A SULT2A1 CACNA1D STC2 PPIC ATP1A3 NUBPL XPNPEP1 WWOX IZUMO3 MGAT5 RAP2A KCTD17 NSMAF PLCB4 TAFA1 PPARGC1B ANTXR2 PACC1 JAML ACTR1B SPRED1 HDGFL1 KIAA0232 ABI3BP CCDC90B PCDH9 PEDS1 RAB14 SLC4A4 SUFU NIPA1 NDUFB8 POMZP3 RREB1 CHRM3 PID1 LENG9 CCDC180 DPH3 JUN MECOM RPS29 ARG2 NLRP12 CER1 MSX2 SBDS FCRL6 DYNC1I2 KCNK1 MPG EML4 ARHGAP26 GPCPD1 PCDH1 RAB3GAP1 GALNT3 C4orf51 ZBED5 CELF4 FABP2 NBPF11 NRG1 CBX4 NOX3 EPHA4 CHAMP1 NTRK3 RASSF9 ZHX2 SLC7A1 TRIM45 ENTHD1 OR6S1 ENTPD1 SNX18 TBCA DDX18 TCF4 STOM NVL OR2A1 CXCR1 HRH4 SGCZ ACADM GADD45A CXXC4 PPIAL4C LY96 YPEL1 ERV3-1 GUCA2A SSR3 ZFHX4 HLA-DPA1 NTPCR OTX1 VXN COL1A2 CRBN CALN1 SNX13 RGPD8 HNRNPLL RAB6C LGSN CENPC IMP4 SGIP1 RALYL RORA NCOR2 COX5B KCNG1 FAT4 DAB1 MEPE LARS2 MDGA2 AGAP6 MYRIP CCDC146 ATP5MC3 MACROH2A2 C1D C1orf21 CSNK1A1L JAG1 CIMIP4 SIRPG ACOT7 SPEF2 CDR2 KCNQ3 CNTNAP5 NPIPA1 RBMS3 UNC5D ATP11B ERBB4 COL11A1 VKORC1L1 GOLGA8S TOX TMEM100 CTAGE15 DEFB130A THADA SCG2 UTRN APOL5 EYS WDFY1 SPATA12 KCNQ5 RNF20 PELI1 OR10D3 SMARCA2 NKD1 EPCIP JCAD F2RL2 KCNH8 FIGNL1 STAM CTNNA1 PLGLB2 RBAK PLA2G4C NUP210 SPRY1 GRAMD2B CHAC2 GABRB1 PSMB1 FRMD6 PAPPA OLIG3 ZNF397 ADARB2 STAM2 CKAP2 ATG7 VGLL4 FOXD4L1 BCL2L14 KCNJ2 NTRK2 PHF3 SNCA ARL4A FAM86B2 MYO10 STPG2 EPM2A STK3 DPH6 SLC36A3 CFAP418 CNTN1 RNFT1 GALNT13 GMDS NTM ELFN1 SLC24A3 USH2A DENND3 CRTC1 FBXO7 GOLGA8G ZFAND2A NRDE2 KRTDAP EMX2 C4orf17 ZNF521 ADAT1 PSAT1 LRRC7 INKA2 GREM1 TPST1 SLC24A2 NOMO1 ITM2B ACO1 CSMD1 FABP5 NPIPB5 TNFRSF14 ANKRD33 FBXO21 GSX1 MINPP1 ZNG1B P4HA3 RSPH14 STK32A TYW5 TRH AVL9 CNTN5 ZFPM2 RPRM PPARG NAA16 KCNIP4 GGTLC1 VPS41 STT3B HEXB SEMA3D LRRN3 OTOL1 NUTM2B FOXJ3 ICA1 EML5 FARP1 FBXL4 DCBLD2 TRABD2B LRRC70 MAP2 ASIC2 CDV3 GTF2IRD2 PLEKHG7 ZNF665 PHC3 CFAP54 RFLNA ARSJ IGF2R SCHIP1 ZNF469 SLC6A15 ZFAND4 TM9SF4 OR2T29 CD300C ORC3 PRSS56 SLIT2 EML1 SLC6A1 FAM174A SENP5 GGACT SLC51A GTF3A LMO4 PCDH7 THRB PARM1 TNFSF11 WDR37 MAD2L1 PTCHD4 IGF1 NAT2 SCRN1 ANKDD1B PDE11A RXRA MTFR1 SUOX GRM8 SLC7A13 MYO16 SEMA6D ARID1B CACNA2D1 RABL2A CRYBA4 TBC1D26 BTAF1 TVP23B INTU GTSE1 SI SATB2 TAMM41 ZNF385D DCLK2 MAN1C1 NEBL ADAMTS8 OR2H2 NELFB SLC30A10 UGT2B17 KCNA5 SLC25A24 YME1L1 PSD2 DDO MEF2C RASGEF1B CAPN13 CCER1 SMN2 AKR1E2 AUTS2 FARS2 INPP5A ZBBX AGPAT4 OPTN CLINT1 TAFA5 OSBPL1A TCERG1L CACNA1E DSEL FAM181B HSBP1 PIP4P2 EPC2 ETAA1 PRKCQ PPIAL4G SLITRK1 BBX SLC7A14 PLXNA1 SCIN PLET1 SKAP2 MAP2K6 SLC1A7 NBPF14 FBXO33 KLHL29 TUBB8 BCL11A ANGPT1 NPBWR1 HGFAC ARHGAP8 STMN2 TASP1 PLPP3 TCF21 LRIG1 GRM3 XXYLT1 ZZEF1 PBX3 CREB5 ZNF608 KRT33A LINGO2 PCSK1 ADAMTS18 ANKRD62 SIX3 HEY1 TENM2 MTMR7 LY86 BBOX1 L1TD1 BDP1 IPO5 CLIC5 VIM GPLD1 SEMA5A IRX6 MICALL2 NR3C2 FUT8 LMCD1 SH3BP4 AMER2 PCLO NOS1 ARL4C GJA1 PTER NOBOX MSR1 SHANK2 KIF4B KRT23 DROSHA ARHGAP24 SMCO4 GALNT6 RNF217 CBX6 APOBEC3A SLC35F4 RASGEF1C GALNT17 LHX3 PTPN5 SENP8 CHST9 CCDC179 KCTD3 ZNF492 DDT NBPF9 MAP4K2 TDRD5 EMP1 ZBTB10 TNFSF13 GRIN2B METTL4 LHCGR CPAP PRDM2 RET ORC4 TECRL MYO1H GGTLC2 CCND1 EXOC1 P2RY1 UNC5A ITGA11 RIMS3 WIPI2 RMP64 CPA6 PTPRD PACRG TRPM6 C11orf87 MANEA ACTA2 NPAS3 TMEM236 LRRC8E NMBR ZNF92 SLC22A23 RPL24 CRMP1 CCDC91 PAK2 TUSC1 SV2B RNF144B DUSP26 NPIPB3 IMPDH1 AADACL2 RIT2 MC5R NELL1 LYPLAL1 ADGRL2 DIAPH3 FEZF1 SCLT1 DNAH17 HOOK1 PIEZO2 LDLRAD4 SLC7A8 RASL11A NAV3 NPFFR2 ESRRG H3-7 SNAI1 POU3F3 SLC39A8 PMAIP1 ADGB NRP1 PPP1R17 PARP11 PSG8 GATA3 SNTB1 BCL2L11 AGR3 DNAAF4 WSCD2 ZNF705G HHLA2 CDH13 BPNT2 NOS1AP CCDC60 CBFA2T3 PTPN20 PTBP2 TPTE2 EDN2 CXCL6 ME1 NOTCH2 BARD1 EGFR HPSE2 RGMB PROKR2 CIDEA CHRFAM7A USP25 ZNF532 BBS10 GPHRB NWD1 LNPK HNF4G ZBTB34 MYOM2 DLGAP2 RNF212 GREB1L ETV1 PCSK5 MYF5 RFX3 KCNK2 MDFIC KY GALNT11 CLDN12 CDH7 TARS1 NECTIN1 HPSE POM121C LRP1B FSCN1 RNF111 LRRC61 PKP2 JRKL TMEM161B FAM170A PTK2 GOLGA8J CEP97 NFATC2 RDH14 SCGB1A1 POLR2J3 BMPR1B CDH19 BDH1 RAD51AP2 KIF2B RGS6 UMPS ATF7IP2 LYRM4 OR6V1 KBTBD2 NSF FAM25C NRXN3 IGIP CASP9 CIT MAML3 DLGAP1 CFAP95 ERCC4 OR2V1 RNF8 SLC25A36 HAO2 HMBOX1 NFKB2 TMC3 MSRA DEPDC1 SAMD12 TMEM117 PRKD1 MYOD1 KRT33B TBC1D3F ERC2 MEGF11 CDC42EP3 SMAD3 SLC16A7 GRIA2 TBX3 NSG1 ST18 DNAJC15 CEP20 VAMP3 MXI1 LIPG ZNF814 ST3GAL1 DMBT1 PAX9 PTPRC DIO2 FSTL5 CPEB2 RGPD4 OXER1 DPYD OR52K1 FAM90A1 IMPG2 CDIN1 DAP FANCL GPR176 MAN1A1 OTOP1 ADGRF1 PHLDA1 NXPH2 LRRTM3 ATP6V0E2 FAM204A NUTM2G CABYR HEMK2 DTNA DIRAS1 ANKRD50 GRB10 FREM2 SLC52A3 DOC2B COXFA4 NEK3 GPR151 ZNF737 AFG3L2 EPHA5 ACTL7B PRAG1 SDHAF4 RSPH10B CIMIP5 PCDH20 CSRP2 TRIM49B NRXN1 ETV4 CTLA4 ZNF516 ZEB2 LARGE1 COBL TNRC6C APIP TPPP CYP4Z1 BRD3 LIPF RAB3C SUCLG2 RGSL1 MEIS1 MUC5AC COX10 SEL1L FAR2 HERC2 SYT13 GLT1D1 RIMBP2 ZRANB2 GNB4 ST6GALNAC5 MIS18BP1 DHX35 XYLT1 CTNND2 AGBL1 ST3GAL4 ANKRD36C CRIM1 RBBP6 PSKH2 TMTC1 NBPF15 PIGN MARCKS CAPNS2 KCNK9 POU2F1 NDUFS7 ZNF322 DAPK1 BASP1 NOMO3 TTLL7 NIBAN1 BCL2 MAGI1 CYB5A PRSS58 GKN1 WDR7 C1GALT1 WWC1 COL3A1 PPP2R3A ZNF217 PPARGC1A SGO1 SLITRK6 NCS1 ASAH2B CRTAM CTDSPL GALNT10 CAMK1D IL17C MUC5B PPP2R5E JADE1 KIAA1217 ADAM18 KMT2E COL24A1 VPS37B PTS KCNH5 FAXC LRRTM4 LSAMP TCEA1 FZD8 STX11 RBP7 ZSWIM6 NFIB PLCL2 RBKS CNTNAP3B DRD5 ARHGEF26 PHF2 SUB1 CCDC178 TRIM43 DBF4 LBR ASIC5 BANK1 CDH2 KAZN CYRIA GRM7 EPHA7 HTR1B SUGCT CACUL1 RERG HAS2 UNC13C SSTR1 C8B CSF1R FAHD2A RAPGEF4 PLPPR1 LGMN BMP2 YAP1 CWC27 INSR RFC3 ENTREP2 CSRNP3 PRICKLE1 TEKT1 CDH12 CUX1 TTC8 RAI14 THAP6 CASP5 RRAGC LDLRAP1 PRSS12 MEX3B LHX2 GRAMD4 HSPG2 TRPM3 TIMD4 TPRKB ACACA DHFR2 CDC42EP4 CEP162 COX7C CHD1 OR2B11 ATP10D ODAD2 FGF1 ADGRL4 ABCC4 SPN FZD1 TNK2 EXT1 SCUBE1 IRS1 TRIM32 MSI2 RASEF GAP43 KANK4 ANKRD45 ATP23 SLC30A5 PGBD5 KDM4C DPM1 ADCY2 DPYS RNF152 ROR1 ALCAM FOXI1 DPF3 ABTB2 MAP2K4 FAM20A UNC93A PLAG1 ZNF704 RORB CNTN4 PAPPA2 GABRP NPEPPS AHR TGFA OSGEPL1 LYPD1 PDCD6IP FRA10AC1 SLC13A4 SYT6 EPHA3 NFATC1 API5 WDR72 SYNPR PIK3C2G BACH2 EXOC4 LRMDA GOLGA8K C1QTNF9 ITM2C MAFB ANXA1 FOXP1 RIOK2 UTP23 KCNH2 IL4R EEIG2 CAMK2B WDR87 NBPF12 ADRA1A NOCT PLEKHO1 HSPB8 TMPRSS2 GPR26 TLE4 CCT8L2 FRG2C TACR3 MZT1 PDE1C SLIT3 CDKL2 FHOD3 ARHGEF3 GCNT3 SLC8A1 RANBP17 SPATA31A1 NME8 BCL6 CHD9 NOL4 TFAP2C DDHD1 EGLN3 CHST11 CSNK1G3 AMIGO2 CERS6 TENM3 SLC5A7 HMGCLL1 CDH9 RPSA COX16 GLRX3 PLEKHG3 C9orf72 CCDC125 FIMP1 KIRREL3
Column: 44321_2025_215_MOESM14_ESM.xlsx-Dataset_EV1-Unnamed_10

Genes (10): CCR5 CXCR6 CCR1 LIMD1 CCRL2 CCR3 CCDC12 FYCO1 XCR1 CCR2
Column: 44321_2025_215_MOESM16_ESM.xlsx-Dataset_EV3-Unnamed_2

Genes (316): ATXN3 NDE1 SNCA LTBP1 PHF2 FBF1 THSD4 MAP7 GGPS1 INPP5B KIF6 TRIM37 MAGI2 FHOD3 CCT7 ARL3 LDLRAP1 DYNC1I2 PACRG TCP1 TIMP4 HTT TRIM32 TCTN2 WDR11 NEBL CACNA1D CCSAP VMAC MCPH1 ABHD2 EML4 CSRP1 PDLIM2 TARDBP ANK3 MKS1 ZFP36L1 HAUS6 SUN2 KAT2A NME7 EIF3B CEP89 NRP1 CUL7 CDKN1B TEKT2 PDLIM1 PKP1 FBXO22 TBC1D31 PEX14 KIF2A KIF13B EML1 NME5 BTBD2 TTC23 APP STAU2 KIFC3 PDE4DIP CTNNB1 MTA1 PDLIM5 TOMM20 DNAJB6 EML5 RILP PRRC2C ATG5 UNC119B KATNB1 TAF5L COBL CCDC8 GAS2L2 CATSPERG SPRY1 ANAPC16 STX3 AGO1 TTLL4 CDK2AP2 MPDZ KIF19 IGF2BP2 SVIL RPS6 DNAAF1 MERTK CDK5RAP3 PKP2 CFDP1 GSK3A CUL3 MYH9 UPF1 NXF1 CHMP5 ACTN4 MAP1B STK11 GLRX3 NEDD9 ULK4 DNAH3 DCP1B RAB14 ATXN7 TOPORS TTLL6 ACTA2 CHMP7 EFHC1 ALMS1 DYNLL1 SPEF2 ATG7 TNPO1 CROCC RANGAP1 CBY1 ZNFX1 CNOT1 DRC11 XRN1 PTPN23 NUFIP2 BLOC1S4 PIP4K2A LSM14A ATP1B1 KRT18 KLC2 CCDC88C TUBG2 C9orf72 SARM1 PLS1 NOS1AP SCLT1 DNAL4 PABPC1L AIF1L TMEM80 MAP1S NUP160 DYNLRB2 SHANK2 GAS7 PDCD6IP HAUS8 KAT5 MAPRE2 CENPC BAG3 CCDC170 TUBGCP2 IFT122 AGO3 TIAL1 ENKD1 FBXO28 SCNN1A CSNK1D SPTBN1 SERPINB1 FLOT2 TNRC6C AKT1 HAUS5 VIM PRKAR1A KRT8 DEFB1 FAM107A TBCB KATNAL1 ARHGAP18 ARL8B PKM CDK20 TXNDC15 REEP3 E2F4 RFX3 FERMT2 RUSC1 SDCCAG8 CCT3 CNOT7 CCDC68 TNRC6B TBC1D32 WDR73 SMARCE1 RBM14 TPM4 RASSF3 ZC3H12C DNAH10 DCP1A CCDC61 ELMOD3 BOD1 HSBP1 FBXO32 RSPH9 DYRK1A TMF1 CCDC57 CAB39 NYNRIN UBAP2L FIGNL1 HNRNPL HDAC3 EZR YTHDF1 STAU1 NUP133 EFNA5 GRB7 NARF CDKL1 SPECC1 RANBP9 NOTCH2 CCDC181 CCT8 EML6 LSM6 NCOR1 HNRNPAB POLDIP3 SYNE2 TTLL7 DNAH5 B9D1 APOBEC3A CPAP ASH1L CBL IFT38 CUL9 TWF1 MAP1LC3B TTC8 NAV1 DST PPP1R35 RBM4 KCTD6 WEE1 PPP2R3C SUN1 ARFGEF2 HOOK1 RASSF1 MAP6 SHROOM3 PDE4C RACGAP1 ARHGEF7 LRRC61 FBXW11 TRAK1 IQCB1 IFFO2 RCC2 CDC14A CDK10 COL27A1 TEKT1 MLF1 RILPL2 AK2 DYNLT1 PAK1 MZT1 KNTC1 ERBB2 NBR1 NUCLEOLIN INPP5E PPP2R5A POLB TCTN3 MARK2 IFT46 PTK2 BBS10 SON CALM1 KXD1 CSRP2 NUP43 AAAS CENPT DCPS CCDC13 EDC3 TNNT3 FLNB CASC3 NTMT1 MAP2 ARMC9 MTUS1 CNP RAB11A NIN CENPM AK1
Column: 44321_2025_215_MOESM19_ESM.xlsx-Dataset_EV6-Unnamed_6

Genes (105): INPP5B AK2 IFT122 MLF1 WDR11 SDCCAG8 TNPO1 CCSAP B9D1 BBS10 NIN TTC8 TTLL4 PTPN23 ARMC9 CCDC181 TCTN2 PTK2 KIF2A CCDC61 ENKD1 CALM1 ELMOD3 ACTA2 SCNN1A DRC11 PACRG CEP89 BBS1 DNAH5 DYNLRB2 TEKT2 TMF1 EFHC1 TEKT1 ATG7 RAB14 PKM TXNDC15 RILPL2 RSPH9 DNAAF1 NME5 CBL PIP4K2A ARFGEF2 ALMS1 DNAL4 AKT1 AK1 CDC14A NME7 IFT38 CUL3 CBY1 UNC119B CROCC ATG5 APP TOMM20 FBF1 DNAH3 MERTK NEDD9 SPEF2 MKS1 SHANK2 CCT8 CDK10 TBC1D32 TOPORS TTLL7 ARL3 EZR IQCB1 PRKAR1A IFT46 INPP5E RFX3 ATP1B1 TMEM80 PDE4C TBC1D31 MAP1B CCDC68 NOTCH2 RILP CDK20 CSNK1D MAGI2 SCLT1 DEFB1 ABHD2 ASH1L TTLL6 CDKL1 DYNLL1 STX3 CCDC170 TTC23 CPAP MAP1LC3B DNAH10 KIF19 TCTN3
Column: 44321_2025_215_MOESM20_ESM.xlsx-Dataset_EV7-Unnamed_6

Paper: PMC12081608
